Source: Rummagene, which extracts columns of genes from supplementary tables. Genes are given as human symbols even where the study used another organism, and not in the table's order.

Genes (228): ABRAXAS1 ADGRA2 ALK ALOX12B AMER1 APC APCDD1 AR ARHGAP26 ARID1A ARID1B ASMTL ASXL1 ASXL2 ASXL3 ATM ATR AXIN2 BACH1 BCOR BIRC2 BLM BRAF BRCA1 BRCA2 BRIP1 BRSK1 BTLA CAD CALR CARD11 CBFB CBL CCND3 CCT6B CD22 CD36 CD58 CDH1 CDKN2A CEBPA CHD2 CHEK1 CHEK2 CIC CIITA CILK1 CPS1 CREBBP CTCF CTNNA1 CUX1 CXCR4 DDX3X DIS3 DKC1 DNM2 DNMT3A DOT1L ECT2L EGFR ELP2 EMSY EP300 EPHA5 EPHA7 ERBB2 ERBB4 ERCC5 EXOSC6 FANCA FANCI FAS FAT1 FAT3 FGF12 FGF14 FGF4 FLT1 FLT3 FLYWCH1 FOXA1 FOXO3 GATA1 GID4 GLI1 GNAS GRIN2A GTSE1 H1-2 H1-3 H2AC11 H2BC12 HLA-A HLA-B HNF1A HSP90AA1 IFNGR1 IL7R INPP4B INSR IRF8 JAK1 JAK2 JAK3 KAT6A KDM5A KDM6A KEAP1 KLF4 KLHL6 KMT2A KMT2C KMT2D KRAS LATS2 LRP1B LRRK2 MAFB MAP2K1 MAP2K4 MAP3K7 MDC1 MED12 MEF2C MET MGA MITF MKI67 MPL MSH6 MYCN MYO18A NBN NCOR1 NCOR2 NFKBIA NKX3-1 NOD1 NOTCH1 NOTCH3 NOTCH4 NSD1 NSD2 NTRK1 NTRK2 NTRK3 NUP98 PAK5 PALB2 PASK PBRM1 PC PCLO PDCD1 PDCD11 PDCD1LG2 PDGFRA PDGFRB PHF6 PIK3C2G PIK3C3 PIK3CA PIK3CG PIK3R1 PLK2 PMS1 PMS2 POGLUT1 POLE POT1 PRDM1 PRKDC PRKN PTCH1 PTEN PTPN2 PTPN6 PTPRD PTPRO PTPRS PTPRT RASA1 RBM10 RELN RET RICTOR ROS1 RPTOR RUNX1T1 RYBP SDHC SETBP1 SETD2 SF3B1 SMC1A SMC3 SMO SOCS1 SOX9 SPEN STAT3 STAT4 STAT5A STAT5B STK40 SUFU SYK TCL1A TENT5C TET1 TET2 TGFBR1 TLL2 TNFAIP3 TP53 TRAF2 TRAF3 TRRAP TSC1 TSC2 TUSC3 U2AF1 VAV1 VHL WT1 XPO1 ZNF703
Column: 41408_2020_380_MOESM3_ESM.xlsx-Sheet1-Unnamed_1
Caption: with 537X sequencing depth being the median for all filtered somatic variants (Supplementary Table **2**)  Supplementary Table 2

Paper: PMC7653963
